Paper: PMC9703078
Source: Rummagene, which extracts columns of genes from supplementary tables. Genes are given as human symbols even where the study used another organism, and not in the table's order.

Column: DataSheet_2.pdf-0-Target
Caption: CD11b−, DNGR-1−, CD135−, Ly6C+. CDPs as Lineage−, CD115+, CD117low-neg, CD135+, DNGR-1+ (antibodies listed in **Supplementary Table 1**)  Click here for additional data file
Genes (15): CD19, CD34, CD40, CD68, CD80, CD86, CR2, CSF1R, FCER2, FCGR1A, ITGB1, ITGB2, KIT, PTPRC, SIGLEC1
